Source: Rummagene, which extracts columns of genes from supplementary tables. Genes are given as human symbols even where the study used another organism, and not in the table's order.

Genes (15): PDE5A, FLT3, ACVRL1, ADORA2A, MAP3K14, CETP, MAPKAPK5, PIK3CA, CHEK1, GSK3B, CDC25B, MAP2K2, WEE1, CDK2, TYK2
Column: v1.xml-Table_1-MTOR

Genes (13): NUDT1, SORD, HSP90AB1, NTRK1, SRC, PRKCA, MAP3K7, P2RX7, KIT, ADCY1, KDR, CFTR, MMP1
Column: v1.xml-Table_1-CCNE2_CDK2_CCNE1

Genes (16): CDC42BPA, RPS6KA4, PIK3CG, TOP1, CSNK1E, PIK3CD, MAPK10, MMP14, ROS1, ROCK2, PSMB2, NLK, MAPK11, PIK3CB, IRAK4, RPS6KA3
Column: v1.xml-Table_1-2MAPK8

Genes (16): WNT3A, JAK1, MAP2K7, HDAC2, ADK, BRAF, XDH, HDAC6, IMPDH1, SHBG, TNKS2, RELA, HDAC1, ADAM17, P2RX3, CDK1
Column: v1.xml-Table_1-MMP13

Genes (16): ALPL, MMP8, HSP90AA1, PRKCQ, MMP12, PRKCH, SF3B3, PRKCE, ERN1, MMP7, PRKCB, JAK2, EDNRA, AKR1B10, PRKCD, MAP3K8
Column: v1.xml-Table_1-PRKCG

Genes (16): CDC25A, PLAU, KCNJ1, LRRK2, CDC25C, REN, HPGD, CHRM3, CSF1R, CHRM2, CHRM1, TLR9, PNP, PLG, PDK1, EGFR
Column: v1.xml-Table_1-CNR2

Paper: PMC13589416
